Paper: PMC11677048
Gene lists read by software from the paper's tables and supplementary files (Rummagene). Names were converted to human gene symbols, whatever the organism studied; row order is not kept.

Column: jcm-13-07701.nxml-Table_2-Gene
Genes (24): AKT1 APC ATM BRAF CDKN2A CSF1R EGFR ERBB4 FBXW7 FGFR1 FGFR3 HRAS KDR KRAS NOTCH1 NRAS PIK3CA PTEN PTPN11 RB1 RET SMAD4 TP53 VHL
